Paper: PMC11061298 (part 5 of 5)
Source: Rummagene, which extracts columns of genes from supplementary tables. Genes are given as human symbols even where the study used another organism, and not in the table's order.

Column: 41467_2024_47866_MOESM4_ESM.xlsx-4_-_NeuProg-gene
Genes (981): ADK, NAA35, BTBD7, DCLRE1C, SMAD2, ATP8A1, CHTF18, SCO1, NOTCH1, ZNF544, FCHSD2, DNAJB6, TAOK3, MCTP2, ADAT2, MMS22L, SDCCAG8, AAK1, ABI2, BRCA2, PARP14, TMEM168, GPATCH2, SLC4A7, RBM5, TRPS1, UTRN, CAND1, DDX42, DOCK5, ICE2, KAT6B, PIBF1, RBM39, OSBPL1A, LARS1, CD84, NCKAP1L, ZNF254, UBE2G2, CPSF6, ERG, PSME4, RPAP2, PDE7A, DDX24, GCC2, RNF216, ATP6V0A2, SNX14, SLC12A6, CCDC18, TMEM181, MAPKAPK5, RNF125, ARHGAP25, ATP9B, THUMPD2, CREB3L2, PROM1, SRSF7, TCERG1, PPWD1, CASP8, ZSCAN30, MYO9B, GIT2, RAB3IP, RLIM, ATG10, PURB, TRPM7, MCM3AP, ASPH, ANKLE2, MRPS25, RASGRP2, ZNF518A, ZNF721, NSRP1, XRCC2, FOXP1, ZNF827, PCNX1, BIRC6, PAN3, LENG8, SLC35F5, PCNX4, SLC36A4, MAML3, FRMD4B, SCAF4, ZNF445, BICD1, ANKRD36C, ESF1, SNX5, INO80D, HMBOX1, SACS, TENT2, SPICE1, PLAGL1, SLC20A1, RAD50, HIPK3, NSMAF, ZNF33B, FUBP1, IGF2BP3, SCN9A, TSLIG3B, IDS, ERO1B, TYW5, LCOR, FLNB, CHD6, ZBTB37, DDHD1, SCAPER, CHML, BAALC, PRPF38B, TOGARAM1, PLCB1, ZDHHC21, TPR, ZNF37A, HIPK1, RASGEF1B, MT-ND5, ZNF609, S100PBP, FLT3, CNST, MAT2A, PTAR1, MACROH2A1, ANKRD17, DDX3Y, RPGR, RANBP2, TOPBP1, JAK2, EIF5, RBM26, ANKRD36, SRSF10, HGSNAT, MEF2C, ZNF451, SMARCAD1, GPBP1, EPS15, IBTK, ARMC8, PIEZO1, ST3GAL3, TTC3, MEIS1, IRAK3, IRF8, DIP2A, ARL17A, MAPK8, DHX15, ADAM28, TRIO, RICTOR, ANKRD12, NUP153, NR2C1, THOC1, SPG11, ZFP36L2, DDX55, HECTD1, BRI3BP, MTREX, RNASEH2B, CCNL1, USP34, CCDC125, PTCD3, DAPK1, TTBK2, USP9Y, CCDC66, CD46, WDR74, SF3B1, MDM4, ALMS1, BRWD1, SLC30A7, HTR1F, PDXDC1, DDX17, DGKE, SKIC3, PHF20L1, RAB3GAP2, MBNL1, SMCHD1, P2RX1, ASH1L, PPP1R12B, ATP2C1, MYSM1, RUNX1, SMC5, KDM5B, ANKRD36B, EWSR1, ZNF280D, POGZ, IPO9, ZNF148, AHI1, TFDP2, MIS18BP1, STX17, VPS36, CELF1, ADNP, ZBTB44, SPECC1, PHF14, ZNF83, PCM1, EDRF1, CIAO1, STX7, TOPORS, AKAP11, ASCC3, LEPROT, FARSB, IGF1R, ACOT11, GIGYF1, GLS, MT-CO1, ATRX, MTAP, ZNF26, LARP4B, RBM6, FRA10AC1, ENOSF1, EHMT1, RAB11FIP1, DHX36, ZNF141, SPN, CSF3R, SPG7, ILF3, TMEM165, IKZF1, ZNF276, NRIP1, VPS13A, ZBTB20, KRIT1, ZBTB7A, CEP290, CCDC82, AGO2, CEP152, LAIR1, LYRM7, RC3H2, NR3C1, MAP4K2, SBF2, AQR, NFX1, ATP8B4, PANK3, UBR2, UPF2, INTS6L, PRKACB, NR2C2, C2CD5, AFF3, SESN3, ATF7IP, TMEM63A, GOLGA4, ANGEL2, NIPBL, MBTD1, RNF115, SECISBP2, NUP160, OSGEP, ITPR2, IKBKB, HEATR1, FAM13B, ATR, DNAJB14, COL24A1, PLEKHA5, ATXN7, CNOT4, DENND1B, AKT3, KMT2E, TEX10, TRIM44, PABPN1, NFKBIZ, RPS6KA5, TNRC18, DNM1L, PHF3, IFT80, TUG1, SMAD5, IQCB1, SUGP2, JARID2, FBXW7, BRAF, CREB1, SMURF2, REV1, SH3YL1, ERGIC2, ZMYND8, RNF19A, KANTR, NPEPPS, PRP4K, ANAPC5, INPP5D, FRYL, SACM1L, PPIP5K2, ZMYM2, EREG, SYNJ2BP, CASP8AP2, BLNK, FAM91A1, DDX3X, USP24, TM7SF3, CNTLN, OPA1, MON2, SPECC1L, RBM25, SLF2, ETS2, NEMF, ARFGEF1, SRRM2, CHST12, CASD1, CUL5, MSRB3, NPR3, BRD1, BOD1L1, HDAC9, ATG2B, SORL1, ETV6, NOL8, STRADA, RAPGEF6, DCAF8, CEP83, PWWP3A, MYO15B, BLTP2, MAPK14, PLAC8, KIAA0586, MSI2, GPSM2, ATAD2B, TMEM259, AK2, USP8, AP3B1, ATAD5, MKLN1, HNRNPA2B1, STK17B, UBN2, CHORDC1, ZMYM6, ERCC5, BRCA1, PDCD6IP, CNTRL, ZNF800, RTTN, TSPOAP1, MAP3K7, ARHGAP5, ZMYM4, BCL11A, WDR11, B4GALT6, ATXN7L3B, GIGYF2, PCMTD1, USP16, GPATCH2L, ARL5B, PDK1, EIF4G3, TMC6, YTHDC2, MTR, PRKAG2, RBM41, SUCO, LCORL, MDN1, OXR1, TMA16, DDX10, NOLC1, WDR70, ME2, ZNF207, CHD9, MLLT10, UBE3C, RB1CC1, BLZF1, COA1, MEGF6, PLCXD1, BRD10, ANTXR2, DIP2B, NGLY1, DPPA4, PAICS, RAB11FIP2, MED23, ARGLU1, TTC17, TARBP1, TSR1, FNDC3A, XAF1, GTPBP4, ZNF43, SETX, JMJD1C, FAM135A, KPNA5, ZNF644, DENND4A, RSRC1, BAZ2B, NFKBID, MACF1, ZC3H8, CTNNB1, RALGAPA1, MIB1, CREBZF, CEP350, BRWD3, AVL9, VPS13B, AGO3, POU2F1, NCOA7, LY75, TMEM106A, HSH2D, NBEAL2, FAN1, NRDE2, PIGN, GVQW3, PTCH2, IARS1, VPS13D, VAV3, ANAPC1, TEC, INTS1, ATOSA, NREP, CCDC171, TET2, DNAJC2, FASTKD2, EZH1, GALNT7, ESCO1, ZNF66, DOCK7, KATNBL1, IGF2BP2, ZBTB35, ITPRID2, TAF1D, ANKRD28, EIF4A1, MTURN, BAHCC1, MYCBP2, LPIN1, TIA1, RSRP1, VPS53, AFF1, TTC14, PAXBP1, SNX13, WRN, RBM12B, PIAS2, INTS10, SCAI, KHDC4, DENND3, ZNF711, PLCG2, TRIM73, ZNF638, PRPF3, LUC7L, ERICH1, CLINT1, FAM111A, ZSCAN18, TPP2, VPS41, MT-ATP8, RABGGTB, DGLUCY, PRPF40A, MLH3, ZNF121, KCNAB2, MIA2, STARD9, THOC2, MEMO1, TTC21B, DDX11, CENPC, CDK12, QSER1, RBM28, YIPF4, CACUL1, DENND11, ADPGK, APC, CD164, PRKD3, CEP192, RIMKLB, HIBCH, CEP170, SLC25A36, ITPR1, CARD8, PRH1, PIK3CB, MBD5, CASP2, WDFY2, MAP4K5, OFD1, SRSF1, CLEC2D, ECPAS, HERC1, FBXL20, GNPTAB, UBAP2, NF1, SYNCRIP, ZBTB21, PM20D2, BLTP1, MFSD1, DIAPH2, HERC4, CCDC14, NOP56, NSUN6, ERCC6L2, MCTP1, CDK13, ZNF736, ZNF292, EMB, DYRK1A, SKAP2, DYNC2I1, RAD51D, THADA, ZNF431, MYO19, IVNS1ABP, BTAF1, BPTF, TNRC6B, CIITA, ITGA4, ELMO1, ZNF33A, MT-ND4L, ARL17B, TPM4, IREB2, PRAM1, MPO, VPS35, KMT2A, SRSF11, ATP2B1, ELP2, ZNF506, MSH6, NUFIP2, ANGPT1, SLC39A10, GART, CCNH, MBD4, TFPI, GATAD1, APPL1, MOB1B, ZRANB2, SETD2, ERLIN1, RREB1, RUFY3, CD34, CCDC88A, AMD1, MAVS, SLFN13, NHLRC2, LRPPRC, PKD2, NCBP1, ODF2L, BCLAF1, ANKRD44, ABHD18, PLCB2, FKBP5, CEP295, UBE2W, FHIP2A, ZMAT1, GOLGB1, ETNK1, ALG13, ZNF621, MTHFD2L, NSD1, REV3L, SPEN, LRRC58, HEATR5B, STXBP5, RPRD1A, TAF1, RFX3, RNPC3, ATP2A2, LMO2, RCOR3, BTK, NFATC2IP, NAA16, TASOR, CFLAR, CHD1, PLXNC1, SREK1, ERC1, POLQ, LYST, LAT2, ATG16L2, IRF1, UBA6, POLR2J3, PNN, YBX3, CSPP1, BBX, NCBP3, UTY, TMC8, TRMT13, ZNG1A, CBX5, SATB1, RELCH, KNTC1, ANKRD13D, CLASP2, PCF11, VMP1, NABP1, SZT2, WDR73, PDE4B, BAZ1B, HGF, BDP1, LUC7L3, MAN1A1, N4BP2, ATXN3, SFSWAP, TRIM33, CSNK2A1, USP15, RIF1, ARHGEF2, ZNF493, SERPINB6, TMEM107, SFPQ, DMTF1, GAB3, DDX21, PIK3R1, ADGRE2, ANKHD1, PNISR, YEATS2, CEPT1, G3BP1, ZNF117, ELK4, IPO7, SIK3, ODR4, ZCCHC7, NUP107, NCOR1, DYNC1H1, LRRFIP2, AHCTF1, NAA25, CCNT2, ZGRF1, CCND2, PPP1R10, KIT, RAPGEF2, MYO9A, PPP4R3B, CRYZL1, PUS7L, ZBED5, WDR33, HNRNPH1, TMEM161B, NPIPB5, EXOC7, PIKFYVE, AGO1, RUNX2, STX16, SULT1A1, VPS8, FNDC3B, ELF2, NIN, PAWR, LRBA, TSC1, PILRB, FUS, CTPS1, FNIP1, DICER1, PABPC1, CD38, DYNC1LI2, AASS, CELF2, FBXO22, CCAR1, SUPT20H, TTC19, CNOT2, UBR5, GTF3C3, CERS6, ATF6B, DNASE1, DOCK8, ULK1, NHLRC3, MANBA, SENP7, ZNF91, GOLGA8B, DST, MARCHF6, NFAT5, LTN1, MT-ATP6, ZNF407, OGT, TNPO1, RRBP1, ZNF124, GSE1, WEE1, MED28, PIK3C3, TRIP11, DELE1, ERV3-1, ZNF195, OGA, HDAC8, EIF3B, AUTS2, XPO1, ARID2, CD109, ZNF793, SF1, CPLANE1, SHPRH, ZEB2, CEP95, PLXND1, POLK, DNAJC10, SENP6, LONP2, UBE3A, NAA15, TASOR2, TTF2, ARID4A, CARF, TENT5A, ZEB1, MT-ND6, WDR36, ZNF326, SMARCA2, POLG2, ALPK1, FANCA, SS18, TRIM56, LRCH3, PRR14L, RNF220, SMG1, MEF2A, HNRNPU, PEX26, GPBP1L1, CCDC7, UHRF2, KRR1, ARID1B, SCAF11, FAM133B, RALGAPA2, NKTR, TUT4, CCDC144A, CYLD, NFIA, ZNF891, RC3H1, ANKRD26, TARDBP, FNBP4, GOLGA8A, MED13L, MED17, SEH1L, ANKRD11, USP48, TTN, TRAF5, VPS13C, SCFD1, PUM3, ADGRA3, SPPL2B, RUFY2, SSBP2, SFMBT2, MYADM, ZNF397, RNMT, EIF4A2, XRN1, PHC3, TNRC6A, PRRC2B, HELLS, ITSN2, LRP8, TFEC, ZNF814, PHKB, GUCY1A1, CDCA7, TP53BP1, NUDT3, TRDMT1, ATXN2, NBN, N4BP2L2, TTLL3, PRORP, SETD5, TCF4, TIAL1, GTF2I, PTBP2, MPHOSPH9, GNL3, RBM4, CPAP, RERE, ANKRD10, TCF7L2, CD44, ZNF587, HNRNPA3, RPE, PHIP, SNRNP70, HERC2, EXOC1, PUM2, KMT2C, CAPRIN1, ZNF439, TRNT1, MGA, SLC60A2, PKN2, BCL2, SFXN1, CRYBG1, CHD3, WDPCP, TFRC, MIDEAS, KANSL1, SGK3, MRE11, RABGAP1, NAIP, AKAP9, YLPM1, ZFC3H1, DTWD1, EPM2AIP1, LARP4

Column: 41467_2024_47866_MOESM4_ESM.xlsx-5_-_LymphoProg-gene
Genes (659): HLA-DMB, ZBTB37, RIMKLB, ORMDL1, PIK3CA, NF1, SRSF4, DYRK2, NUFIP2, NUMB, PBXIP1, SRSF10, PIK3CG, MTF2, CSNK1E, ZNF207, PDS5B, UHRF2, ARRDC3, PDS5A, TSPAN14, RB1, PSD3, ANKRD17, BTG2, FUBP1, POLR2J3, PTEN, POGZ, DDHD1, HERC2, TNRC6C, CEP135, ARPP21, GNPTAB, ATXN7L3B, TMEM243, RBM12B, MIS18BP1, ATXN2, RBM39, LAIR1, AMD1, ZC3HAV1, ICE2, OFD1, NIBAN3, FRYL, FHIT, FBXL4, AKAP12, TENT2, FBXO3, ADGRA3, ZDHHC17, OTUD4, SF3B1, TMEM131L, ZDHHC21, RAP1B, MYCBP2, SECISBP2, MYSM1, SECISBP2L, MAP4K4, HHIP, ZNF644, ZBTB10, INTS6, PDE4D, PCSK7, GPATCH2L, LPP, TRIM22, CBX5, SCHIP1, AKAP9, ATRX, CDC73, IGF2BP3, PUM2, ZNF33A, FAM133B, PAXBP1, SPG7, ODF2L, PPP2R5C, SMG1, RAPGEF6, ACAP2, FBXO11, FOXP1, THOC1, SDCCAG8, SBF2, ETNK1, PPP3CA, SETD5, TOP2B, ZNF493, CERK, ACSS1, BOD1L1, SGK3, UPF2, MED28, RB1CC1, PPM1K, PHF3, FAM111A, MYO15B, LIMD1, SYNE3, SERINC5, ZNF33B, MEX3C, PHKB, RBBP6, BLNK, ZRANB2, RELCH, ZNF891, ZCCHC7, ADNP, LRCH3, PRDM2, SLC35A3, REST, HECTD4, BIRC6, RAG1, RNF125, BACH2, PHIP, CDK9, CEP170, ELK4, CRYBG1, ADAM10, FBXW7, LIG4, MPRIP, HERC4, PRRC2B, CREB1, MARCHF7, JMJD1C, SP3, PNN, HECTD1, PTAR1, ATM, YLPM1, ERCC6L2, INTS10, EDEM1, UBE2D3, ZNF326, CELF1, CNOT6L, TTBK2, SNX29, POLK, SATB1, PRPF38B, SLC25A36, SPTA1, DHX36, TCF4, TLK2, ARID1B, CD46, TLE4, ERBIN, C2CD5, RLIM, CARD8, CLEC2D, KTN1, CHD1, HELZ, GPBP1, STX7, DYNC1LI2, ARL17B, BPTF, SOD2, SKIL, BLTP1, ENTPD4, RBM25, SPPL2B, TPM4, BAHCC1, ZNF70, UBE2J1, ZNF827, ZEB2, MYO18A, ARAP2, AUTS2, ITPR1, AASS, UBR5, RBM6, TRIM33, NT5C2, CHD6, PHF14, AGFG1, SF1, NR3C1, MACF1, MLLT10, PNPLA7, DYNC1H1, TNRC6B, TRABD, TRDMT1, ADI1, PHACTR1, LNPEP, CUL3, ELF2, APBB1IP, TMEM263, NSMF, DNAJB14, RNF103, UTRN, CCDC186, RC3H2, ZNF439, THOC2, RUFY3, NDUFAF6, SYNJ2BP, TRIM56, CLK1, ADAM17, CYFIP2, TTC17, NUP153, SH3TC1, YPEL3, MGA, PPP6R2, PPP1R12A, NCOA2, CELF2, ARFGEF1, ABI1, EPS15, STAG1, ZFC3H1, ANKRD10, NGLY1, WAC, BRAF, ADGRE2, ARID2, ITSN2, KDM4C, MARCHF6, PCMTD2, NKTR, VPREB1, CIITA, RNASEH2B, AEBP1, USP24, LUC7L3, GPCPD1, EIF2AK2, TRIP11, TM2D1, EIF2AK3, ANKHD1, SPTBN1, UBXN4, CHD2, GIT2, KDM5B, RPAP2, ZNF107, CREBZF, RBM26, WDR74, GBP4, VPS13C, ANKRD11, MEF2C, CEP350, CCAR1, ERGIC1, ZNF280D, QRSL1, RNPC3, ATXN3, ERG, ATP8A1, ZNF101, ANKRD50, PDE4B, NCOA3, PARP14, G3BP1, CCNL1, ETV6, REL, DPYD, ARHGAP5, ZNF117, CNTLN, NLRC5, KAT6B, ATF7IP, ARID4B, PIK3AP1, LRBA, LCORL, MON2, SEC22B, TMEM107, ERV3-1, ZMIZ1, SRSF1, TCF7L2, SCAF11, PANK3, PCDH9, DDX3X, ZMYND8, TASOR2, WDR26, NHLRC3, TUT4, TNK2, INTS1, MDM2, TCF3, SNX13, SMG7, C6orf62, BAZ2B, ZNF638, TMEM165, TRIM38, PKD2, SMAD2, PSMA6, WASHC4, PTPRE, N4BP2L2, WSB1, NIPBL, ATP1B3, SKIC3, HBS1L, KANSL1, ZNF124, ERO1B, KDM5A, MAVS, ZFYVE16, HBP1, RAD50, INO80D, MCTP2, TRA2A, PPIP5K2, USP34, SCARB2, CHST15, ZMYM4, RSF1, TBL1XR1, UBE3A, RCSD1, TARDBP, TOR1AIP2, RSRC1, ZNF254, CD22, UBA6, USP33, DCAF16, EIF4A2, CTNNB1, RNF115, GPATCH8, HMBOX1, U2SURP, SMC4, PAG1, LUC7L2, PRRC2C, ZNF26, MAP4K2, FOXO1, XRN1, BRD10, PURB, PTBP2, MSI2, KLF7, TIA1, ARHGEF7, ZBED5, ATOSA, ARID4A, TTC7A, OGT, EBF1, RAPGEF2, ST8SIA4, PPP4R3B, RFX3, CD38, UTY, NSD3, PCNX1, OGA, ROCK1, CREBRF, PPWD1, ARIH1, GAB1, ERICH1, ADD3, PRP4K, TUG1, BDP1, PLCG2, STX16, VEZT, USP16, AP1G1, RBM5, PRKCB, RICTOR, CCNL2, GLS, YPEL5, GIGYF1, CNTRL, USP15, CLK4, S100PBP, PIAS2, YTHDC1, RERE, NCOR1, CREBBP, RBM33, PNISR, PCM1, EMB, MDM4, SETX, KMT2A, BCL11A, BBX, KLHL24, CLTC, CRIPT, HNRNPA2B1, TPR, MYLK, LCN6, HLA-DMA, TRIP12, N4BP2, NEMF, MBD5, TAPT1, SENP6, SLC4A7, STRBP, BCR, UPF3A, RTN4, ARGLU1, DYRK1A, INPP5D, SLC38A1, SRSF11, KMT2E, SMARCA2, SLC12A6, INO80, AGO3, MLXIP, SSBP2, PCMTD1, UBR2, PRPF40A, KAT6A, ELK3, TTC14, NFAT5, LDLRAD4, PIKFYVE, PHC3, BRWD1, PPP4R3A, RC3H1, ZNF431, FBXL20, MZB1, KPNA5, NHLRC2, MBTD1, VPS13A, PIAS1, ZNF141, ABHD17B, NPIPB5, BTBD7, STK38, NEIL1, CCNT2, GOLGB1, PPFIBP1, DDX17, TRPM7, ZMAT1, SREK1, GCC2, GOLGA4, DNTT, TCF12, SMAD1, MBNL1, CEP95, LEF1, MAP3K2, PAPOLA, CCDC88A, CNOT2, ALG13, SLC35E3, SMARCA4, ATR, HNRNPH1, SNX2, EXOC4, MAN1A1, YBX3, MYB, SH2D3C, NAV1, SOCS2, ZNF292, FAM91A1, YIPF4, ATAD2B, AGO2, EPM2AIP1, UBXN7, ZNF451, TNRC6A, MED13L, CDK13, MEF2A, REV3L, MME, CD34, GTF2I, BCLAF1, SETD2, REXO2, ASH1L, ZBTB44, FMR1, TP53INP1, TAF1D, DMTF1, DNAJC10, BAZ2A, FNBP4, CDK12, KDM5D, RASGRP2, SFPQ, PEX26, RIF1, TAOK1, USP8, KIDINS220, PKN2, ANKRD12, USP9Y, PPP1R10, RNF213, FAM241A, SMCHD1, ANKLE2, NRIP1, TRIM44, PABPN1, RSRP1, MEF2D, AFF3, PHF20L1, HDAC7, ZNF506, LCOR, ZMYM2, DICER1, PICALM, ZNF37A, SLC35F5, CTBP2, MED13, POU2F1, CHD9, PAN3, PAX5, LENG8, RCOR3, MAPKAPK5, CUL5, PIK3C3, ZNF518A, XPO1, SSH2, TARBP1, CPSF6, SENP7, CAND1, EIF4G3, WDFY2, SHOC2, SLC60A2, ACTR3, GIGYF2, ZBTB20, KMT2C, CENPC, AFF1, FAM13B, MAP4K5, LONP2, TAB3, ZNF91, SMAD4, GALNT7, OGFRL1, MTIF3, EWSR1, HPS4, CD2AP, MKLN1, HNRNPA3, ZNF587, USP9X, SEC63, PXDN

Column: 41467_2024_47866_MOESM4_ESM.xlsx-6_-_Bcells-gene
Genes (332): CHCHD10, PFDN5, IL4R, PTPN1, IFNAR1, RPS12, UBA52, JCHAIN, CLEC2D, CPNE5, BANK1, TRIM22, CRIP1, BACH2, LAPTM5, BPI, RPL36A, RALGPS2, ATM, TMEM156, TAPBP, RPS27A, RPL18A, CD40, UCP2, RPL29, NCOA3, RPL13A, TMSB10, RUBCNL, ARHGAP17, RPS21, RPL31, RPS24, STRBP, POMP, CD48, PLAC8, BTK, TPT1, SYNGR2, RPL17, RPLP2, NT5C3A, EML4, STK17A, CD19, BIRC3, CXXC5, RPL11, RPL28, HLA-B, BCL7A, LY86, RPL10, RPL8, NOTCH2, TNFRSF14, GABARAPL2, BASP1, CD79B, IL16, RABEP1, SWAP70, RPL3, ORAI2, RPL12, PTPRC, SP110, CD83, RPS7, TAGAP, ERP29, NACA, LTB, SNX29, LMBRD1, MT-ND2, TCL1A, MT-ND4, PLEKHG1, ISG20, HLA-C, AIDA, RPS26, RPL24, GPM6A, FCRL2, COX7C, NCF1, RPS8, PNRC1, TNFRSF13C, MARCKS, EIF1B, SP140, TXNIP, CALHM6, RPS28, SMCHD1, RPL13, KDM4B, ST6GAL1, DDX5, MAP3K1, MKNK2, CAMK2D, YPEL3, CD37, PLPP5, RPL6, RPL22, RPSA, MTPN, ETS1, FCRL1, REL, ATP6V1G1, CD55, GNG7, SH3BP5, RPL35, UQCRB, KIAA0040, RPS23, B2M, RPS6, RPL9, TCEA1, YWHAZ, LAMTOR5, GGA2, CYTIP, ZCCHC7, TTN, HERPUD1, RPS13, RPS25, IKZF3, RASGRP1, RBM38, PSMB9, SYK, CDCA7L, PARP14, CDC40, RPL27, PLEKHA2, CD24, RPS10, ARPC3, TMEM154, FAM107B, DNAJC10, RPL19, MTSS1, MT-ND6, TMT1A, CD79A, BLK, ZFP36L1, RPL21, ANAPC16, ANKRD44, EVI2B, ALOX5, FAM3C, RHBDF2, SEC62, LYN, ODC1, LIMD2, CAMK1D, RPL30, MS4A1, RPL27A, TLR10, RPS5, CYB561A3, RPS3A, ARPC1B, PARP15, RPL37, RPS19, CXCR4, NIBAN3, RPL35A, NSA2, RPL5, IQSEC1, HLA-DRA, RAB30, FAU, RB1, PPP1R14A, CFAP97, DGKD, CD22, RPS15, HEATR5B, RPL18, TRAF3IP3, ANXA4, RPL23, PARP1, SMIM14, ACBD3, RPL22L1, IRF2, LY6E, SMAP2, CHD7, DEFA3, QRSL1, SP140L, HLA-DQA1, PKIG, FOXP1, CSNK1G3, KLF2, HLA-DMB, FCMR, SP100, POLD4, RPS29, PCDH9, SMC6, CALM1, CD69, RPL38, GPR183, HVCN1, HLA-E, RIPOR2, RESF1, STX7, RPS16, CIITA, MT-ND1, CD52, MT-ND3, SAMD9, HLA-DQB1, SAMD9L, TLE1, RPL10A, SNX2, ADD3, RPS27, MARCHF1, TMEM243, RNASET2, TSTD1, TMC6, BLNK, POU2F2, B4GALT1, MT-ATP8, VPREB3, RPL36, CYBA, RPL39, RPS18, RPL15, PRKCB, HLA-DRB1, HLA-F, RPS11, MT-ND4L, WDFY4, LBH, RPS15A, P2RY10, TOMM7, GARRE1, RCSD1, PAX5, P2RX5, TSC22D3, DBNL, RPLP1, CYTH1, BTG1, CD53, ADAM19, RPL32, RPL26, EEF1B2, TNFAIP8, RPL34, MBD4, BTG2, NFKBID, DAPP1, RPL7, RPL23A, EEF1A1, POU2AF1, HLA-DPA1, RPS14, CCDC50, RPL41, FBXW11, HLA-DPB1, PRDM2, HDAC9, NFKBIA, COMMD6, RPS4X, MEF2C, ZDHHC21, GAPT, HLA-DMA, MT-CO3, MT-CO1, RPL37A, MT-ND5, RPL14, BLOC1S2, EAF2, SPIB, FCRL5, IRF8, TPD52, RPS2, SNX3, RPS17, RPS20, RPS4Y1, AFF3, CD74, FCRLA

Column: 41467_2024_47866_MOESM4_ESM.xlsx-7_-_BcellsProg-gene
Genes (942): SYNJ2BP, BCL2, PTEN, COA1, ZNF736, KIF23, CCDC88A, SRSF11, MSH6, DDX42, TOP2A, RNF168, SNX2, ZMYND8, STK38, TTC14, FNBP4, MT-ND6, TYMS, RAD51AP1, GIGYF1, SMURF2, TOP3A, MBD5, PPP3CA, TNRC6B, KIF15, ATF7IP, SYNE2, USP9Y, CD2AP, STMN1, ZNF236, BRI3BP, EIF2AK2, ZNF37A, MYEF2, SSH2, MGA, ANKRD36C, THADA, PSIP1, SPECC1L, ATAD5, RBL1, PRP4K, PLCG2, ERGIC2, NCAPG, SHOC2, NDUFAF6, HJURP, GLS, NR2C2, HELLS, ZNF644, POU2F1, KNL1, MME, SATB1, VEZT, TENT4A, MBNL3, ZNF814, DIAPH3, SUCO, ME2, LRCH1, RBBP7, PLK4, BRWD1, NCOA2, PARP14, JMJD1C, RSRC2, KIFC1, FOXP1, GPATCH8, TPM4, TTC3, SPEN, ANKRD36, ATAD2, MXD3, PCNA, RUFY3, MYCBP2, TUT4, AFF1, INO80D, ZNF439, CCDC18, DCAF16, BRF1, TRIM24, CREB1, ZNF83, FAM111B, TNK2, GMNN, TOP2B, PPP2R2A, SCARB2, PDE12, DYNC1LI2, SMC6, MYSM1, HDGFL3, ZNF654, LRRFIP1, PDS5B, KMT2C, HMGB1, PXDN, CIP2A, GAB1, SLC35E3, PHF14, WASHC4, BPTF, BCLAF1, TMPO, RTN4, NIPBL, FNDC3A, USP1, OGA, PCNT, ZNF66, PIAS2, CLSPN, EBF1, GALNT2, CASP8AP2, BLM, WDR76, FUBP1, MYO9A, RABGGTB, ERBIN, SLC38A1, DYRK1A, SHCBP1, MEF2A, GTF3C3, BRCA1, VPS13A, CERS6, ARID2, FBXO43, FBXL4, PKD2, CDCA7L, ADNP, MED13L, TCF3, HMGB2, TAOK1, SLF2, EIF5, E2F7, DYNC1H1, AKAP12, HMBOX1, GTF2I, ZNF519, MSH3, NEDD1, SEC63, YTHDC2, ARAP2, UPF2, FAM111A, RRM1, CEP290, ZNF493, CHTF18, HNRNPL, HNRNPH3, LARP4, FUS, ABI2, WDFY2, NUF2, FAM13B, CD24, ANKRD36B, CD47, ERAP1, KIF14, ERAP2, SUZ12, BAHCC1, C2CD5, ARID1B, KPNA5, HMGXB4, ATOSA, MDM4, RTTN, NBEAL2, PSMA6, CUL3, ZNF207, ZBTB44, TCF7L2, TPR, SRSF2, ZNF738, CCNT1, PPP4R3A, GGNBP2, NUP54, ARGLU1, THOC2, CPAP, NEMP1, LCORL, PRPF3, NUP107, ITGA4, RB1CC1, ERC1, FOXO1, FCHSD2, SPICE1, NDC80, PNN, UBA6, PRKDC, RGS12, MDM2, EZH2, TNRC6C, WDR33, MMS22L, DLGAP5, NHLRC3, PEX26, SMARCA4, MAP4K2, SERINC5, TARDBP, CIT, TLE4, TTL, CTPS1, PHF3, KLHDC2, HBS1L, MTHFD1, CNTRL, SYNE3, PRKD3, LAT2, POGZ, MCM3, TAPT1, MYO5C, NIBAN3, PPIP5K2, KAT6A, TTF1, TCF4, UBR5, PIKFYVE, TTF2, ATP8A1, UBP1, SFMBT2, RRM2, AQR, TTC17, IGF2BP3, ZMAT1, PRPF38B, IPO7, S100PBP, MYO18A, B4GALT6, CCAR1, MYB, NF1, TRIM44, EDRF1, ZEB1, MPHOSPH9, HP1BP3, MACROH2A1, MSI2, MKLN1, BOD1L1, ZBTB25, ZNF506, BRCA2, PRC1, NUFIP2, ADGRA3, CENPK, TMEM131L, RFC1, SPPL2B, PPM1A, SUGP2, BTBD7, SMG1, ITGB3BP, MLXIP, INTS6L, RAPGEF6, RICTOR, STRBP, SOCS4, CSPP1, PILRB, PHC3, IARS1, CENPC, BDP1, ETV6, DYRK3, MLLT10, ANKLE2, PCNX1, CDK19, DOCK10, TTBK2, TPX2, FAR1, ZNF292, FOXM1, MAP3K20, CDK5RAP2, NUP50, DHX15, YLPM1, ZEB2, PNISR, SP3, CPSF6, PPP6R3, KANSL1, SLC4A7, DNTT, TTN, NSD1, NGLY1, TNPO1, TRDMT1, FBXO22, TRABD, GCC2, U2SURP, SELENOI, ANGEL2, PRRC2B, PRKCE, NAIP, ZRANB2, UHRF1, USP34, SFXN1, MKI67, APPL1, NFATC3, KMT2E, CEP170, APOLD1, ARL5B, LRRC58, CEP57, BRAF, CBX5, DMXL1, NCAPD3, CTCF, RSRC1, MSH2, BRIP1, NSD2, SSBP2, AHCTF1, SLC35F5, ZNF43, RNASEH2B, PRKAA1, YIPF4, LRP8, RBBP6, ERGIC1, CKAP2L, AAK1, JADE1, WDR62, BLTP1, DAGLB, AHDC1, TRIM59, MRE11, UXS1, SNX13, MASTL, PAG1, HNRNPH1, SRGAP2, STRN, PCNX4, NCBP3, PTBP2, IPO9, CRYBG1, CLASP2, SLC20A1, PUM3, TMEM245, NRDE2, IFT80, PABIR2, THOC1, CDC27, ASXL1, ZNF397, BMP2K, BCL11A, DENND1B, KPNB1, VAV3, BICD1, ZNF451, DLG1, RLIM, EXOSC6, TPP2, CENPU, N4BP2L2, FAM76B, WEE1, PAWR, APBB1IP, SMC5, RNF115, H2AZ2, CDK1, CENPL, OGT, POLR2J3, OFD1, POLE, GPSM2, MYLK, RSF1, CAND1, ELK3, SIAH1, ZNF518A, SLF1, SFI1, CLK1, GPATCH2L, STAG1, DOCK7, CNTLN, MAPK14, BLNK, INSR, ITPR1, BTAF1, ZMYM2, SRSF1, FMR1, AKAP9, NUP58, ALMS1, TRIM33, DPP8, RABGAP1, OTUD4, SLC25A36, LMNB1, RAD18, DTL, PIK3R1, HNRNPD, ZNF407, CD109, CIITA, RC3H2, EMB, ZNF638, E2F3, TSPAN14, PLCB1, BARD1, PALM2AKAP2, RPS6KA5, MT-ATP8, GPBP1, TTC7A, ZNF107, CCDC171, USP6NL, CENPE, HNRNPA3, RBM4, MAP4K5, RBM15, ZNF891, CDCA7, LNPEP, N4BP2, PAICS, ZBTB35, DMTF1, QRSL1, SPTBN1, CHD9, NNT, MCM4, NHLRC2, PLCXD1, PKN2, PIK3C3, FRYL, CTBP2, ATR, DNA2, BUB1, ASH1L, TLK1, STK24, LUC7L3, SCAF4, RBBP8, ORC6, PBRM1, PIGN, PRPF40A, ANAPC7, PSPC1, SMAD4, EWSR1, CCDC82, MED14, KMT2A, PCLAF, DHFR, HNRNPU, GOLGA4, CEP152, NUP153, USP37, TCERG1, ZNF33B, KLHL6, NREP, MCM8, ARPP21, PANK3, ZBED5, CELF1, PDK1, TTLL5, PURB, ELF2, NUP160, ZNF507, STARD9, MBNL1, ANKRD13D, NAV1, CKAP5, GALNT7, HERC1, PIK3CA, GMPS, TRIM38, EPB41L2, ICE2, CCNE2, AHI1, RFWD3, PARPBP, SCAI, GEN1, NCAPH, ASPM, RCOR3, BIRC6, SLFN13, HACD3, SMAD2, MCM10, ZNF121, TMEM263, CHEK1, NUP155, INTS6, PDE7A, AMD1, CAMK1D, G2E3, ANKHD1, PHTF2, USP49, FBXW7, DDHD1, GTSE1, EMSY, SCAPER, G3BP1, ABHD3, TNKS, RFC3, ZNF704, SACS, EPM2AIP1, ESCO2, DNM1L, NFATC2IP, PRDM2, RASA2, KIF18A, CDCA5, SMC3, HPS4, BACH2, RBM12B, CLTC, COL5A1, CPLANE1, SMC4, TRA2B, ILF3, MCPH1, UBASH3B, IKZF1, TIMELESS, YEATS2, ANLN, HERC2, PTAR1, PPWD1, ATP13A3, USP16, KIF20B, RAD21, MEGF6, ANKRD28, KAT6B, QSER1, CCNA2, TACC3, KIAA0586, XPO1, POLD3, MIB1, SOCS2, GRK2, CENPF, ZNF70, ASPH, MTMR4, INTS10, RAD51D, ZCCHC8, TUBGCP5, AGPS, HDAC2, ARHGAP5, CEP97, AGO2, POLR2B, TIA1, RUFY2, RAB3IP, VPS13D, PIBF1, REV3L, CDK13, USP14, ANAPC1, CCNL1, SRSF4, C21orf58, DDX17, LDLRAD4, RFX3, ZNF367, AEBP1, NPAT, TMEM161B, NPIPB5, SFPQ, HNRNPA2B1, RBM33, E2F1, CCDC14, SNX5, TUBGCP3, FIGNL1, CEP128, RAB11FIP2, HNRNPR, KATNBL1, NRIP1, HHIP, SYNCRIP, CCP110, ZNF33A, KATNAL1, RPAP2, MTF2, ENOSF1, MAPKAPK5, THUMPD2, NPEPPS, ERO1B, SMC1A, NUSAP1, TP53INP1, KIF11, UHRF2, CEP78, ARID1A, TRIM56, PUM2, NASP, MYO19, USP8, SHPRH, USP33, DCLRE1C, SMARCA2, ENTPD4, PPP1R12A, ARL17A, ATXN2, CDK6, SIN3A, ANKRD11, INTS1, LUC7L2, UTRN, VPREB1, ZCCHC7, ANKRD10, MIS18BP1, PIAS1, ATP9B, LCOR, BBX, ATRX, AP3B1, TRIP12, WDPCP, NSD3, SMARCE1, ADD3, MARCHF6, RERE, RBM25, RIF1, ACAP2, CKAP2, RBM6, SREK1, TOPORS, TCF12, CD38, ZGRF1, EIF4A2, KNTC1, CCNT2, EXOC6, ZNF117, ZC3HAV1, MACF1, DNMT1, WTAP, CASP2, FHIT, ELK4, RBM39, ARK2N, TAF1D, STIM2, MEF2C, RBM5, AUTS2, VPS13B, NDE1, TBL1XR1, ARID4A, POLQ, PHKB, DYRK2, XRN1, RBM26, PAX5, KRR1, ZMYM4, SETD2, ZMIZ1, TTC21B, ARL17B, ERCC6L2, TUG1, BAZ1B, AURKB, TSPOAP1, UBE3A, SETX, DNAJB14, SENP6, FBXO5, NOP56, AKT3, TRIP11, CEP43, CHML, CEP350, MAT2A, NR2C1, ROCK2, FANCI, FANCD2, SETD5, ZFP91, TOPBP1, MED17, ARIH1, HECTD1, ECT2, SMG7, TNRC6A, CEP192, SLC12A6, PAXBP1, LRBA, PCM1, EDEM1, PTCD3, ATXN7, CASD1, CTDSPL2, PDS5A, SMCHD1, ODF2L, ZNF587, KTN1, SCAF11, E2F8, HDAC8, TAB3, RASGRP2, NAA25, GOLGB1, SPG7, DICER1, ZNF726, TRPM7, CREBZF, ZNF714, ITPRID2, TASOR2, PCSK7, STT3B, ARHGAP11A, SECISBP2, RELCH, SRSF10, SOD2, CHD1, STIL, RCSD1, VPS13C, AGFG1, PHIP, ZNF26, AGO3, NR3C1, CLEC2D, ARFGEF1, ZNF254, DDX11, MED23, NUP205, CEP295, ANAPC5, XRCC2, WRN, SESTD1, UBE3C, LIG1, CCDC150, ZNF91, PHF10, UBAP2, PM20D2, ANKRD12, NCAPG2, FANCA, BUB1B, CEP44, STX17, REV1, TRA2A, USP48, AKAP11, SGO1, CNOT2, RBM14, ZDHHC21, CEP135, ETNK1, PAN3, MON2, POLA1, EIF2AK3, LIMD1, ZNF431, CDC6, ERG, MSH5, FBXO11, YPEL1, LEF1, RIMKLB, TSC1, E2F2, NKTR, TARBP1, IGF2BP2, SMC2, ASCC3, RIC1, ZNF141, SNRNP200, SGO2, ZNF326, PDE4B, CEP95

Column: 41467_2024_47866_MOESM4_ESM.xlsx-8_-_HSC-MPP-gene
Genes (272): ALDH1A1, RPL14, ZCRB1, FXYD5, DPPA4, GNAI1, HSPB1, RPS29, C1QTNF4, RBIS, RPL21, NIFK, BEX3, TAF7, RPL22, RPS15, IGLL1, ST13, RPL17, RPL18A, CBX3, MDK, CALHM6, NAP1L1, SNX3, SERPING1, RPL30, ESD, PTMS, RPS27A, RPL36, RPS4Y1, EID1, RPS28, B3GNT5, ADAM28, RPS3A, BTF3, SPART, CCDC171, RAMP1, SELL, SET, RPL18, ST8SIA6, ZFP36L2, BST2, RPL28, HMGN3, PTGER4, RAB13, RPL12, NPR3, FAU, RPL36A, HSD17B11, PTCH2, RPL39, PYURF, RPL9, RPS24, MMRN1, IQGAP2, RPL23A, GYPC, BEX2, ARL6IP5, RPL10, CDK2AP1, RPL27, EIF3L, IL18, EBPL, RPSA, RPL34, RPL29, ICAM3, NCOA7, MAN1A1, NPDC1, TBCA, TOMM20, SYPL1, JAKMIP2, RPS27, SOD1, RSL24D1, HSPA1A, TCEAL4, RPL7A, TAOK3, RPL32, RPLP1, UFC1, RPS9, SMIM24, RPS10, TXN, NRIP1, RPLP0, RPL4, RPL41, RPS15A, HOPX, BAALC, NSA2, CXXC5, HINT1, RPL37A, CD34, PEBP1, HNRNPA1, CHRM3, SEPTIN11, RBPMS, MBOAT7, SERPINB6, RPS11, RPS12, RPS26, CASP4, APEX1, RPS6, RPS5, NREP, RPL38, PRKACB, ENO1, RPL26, RPL19, TCEAL8, RPL37, NACA, SUMO2, RPL13, CCT4, EEF1A1, EGFL7, SH3BGRL, ABCB1, CAMLG, SSB, TPT1, UQCRH, BEX4, NDUFC1, MSRB3, IMPDH2, RALBP1, ADGRG6, COX7C, RPS8, PSME1, H1-0, MGST2, FABP5, RPS4X, NUCB2, RPL23, LAPTM4B, IFITM3, RPS25, SMIM26, RPL8, CRHBP, TMEM14C, CFAP97, RPS20, ATP5MC2, EIF3H, RPS14, PROM1, SCN9A, RACK1, ATP5F1C, BCAT1, RPL5, NPM1, LDHB, RPS13, RPS21, TSC22D1, COMMD6, MZT2B, MRPS33, EIF3E, MEIS1, GCSAML, UQCRB, ANGPT1, RPL10A, RPS23, FOSB, NME2, DNTT, HLF, KLF10, RPLP2, RPS16, HSPD1, MLLT3, AIF1, AREG, HOXA9, BZW2, RPL15, RPS19, CCND2, RPS18, GAPT, RPL35, PRSS2, VAMP8, IGF2BP2, SNRPE, RPS17, RPS2, SERPINB1, PFDN4, RPL7, UXT, EGR1, PRDX6, EEF1B2, CD164, IGBP1, PBX1, ITM2C, RPL11, IDS, HTR1F, HSPE1, TFPI, KIT, GUCY1A1, RPS3, PRSS57, FLT3, IFTAP, HEMGN, FXR1, CYTL1, RPL31, CD109, THOC7, TOMM7, RPL6, OSTC, RPL27A, PNRC1, CAVIN2, RPL35A, RPL22L1, EEF1G, GNG11, PLAGL1, KIF2A, IGFBP7, AVP, RSL1D1, RPL24, SRSF5, HSP90AB1, SPINK2, RPL3, RPS7, MAP7, PRDX1, RPL13A, LRRC75A, MPG, NDUFS4

Column: 41467_2024_47866_MOESM4_ESM.xlsx-9_-_LymphoProg-gene
Genes (252): NOP56, SRSF4, HERC2, YLPM1, RBM26, TASOR2, SREK1, YTHDC1, SEC63, TPM4, CCAR1, CDK12, UBR4, CEP135, HNRNPR, BBX, SPAG9, CEP170, ANKHD1, PDS5B, WDR74, CEP95, ASH1L, EIF4G3, SMAD2, EWSR1, CCDC88A, ATAD5, MT-CO1, MOB1B, PIAS2, PDS5A, MYB, UPF2, ARPP21, GIGYF2, CENPC, TAF3, BRD7, MYO18A, PCM1, TRIM44, FAM111A, ANKRD17, TRPM7, UHRF2, PAICS, TMPO, SECISBP2, CHD2, STAG1, U2SURP, PHF14, UTRN, MME, H1-4, RBM25, GNPTAB, ZNF638, MPRIP, CEP152, MT-ND3, SMARCC1, BPTF, EDEM1, NEMF, ZRANB2, PNISR, PCF11, PIK3R1, HNRNPU, MAT2A, CBX5, BCL11A, SRRT, KAT6B, ATF7IP, SYNE3, TIA1, KMT2C, ZFC3H1, OGA, NRIP1, SRSF1, KIF20B, SMARCC2, CHD3, ELK3, ATAD2, EHMT1, PRRC2B, MKI67, TCERG1, ASXL1, POU2F1, MT-ATP6, SMARCA5, LUC7L3, HNRNPH1, TPX2, MT-CO2, BAZ1A, SMC2, AP3B1, RCSD1, TTC3, SYNCRIP, USP48, PCNT, SPTBN1, PAG1, THUMPD1, RIF1, FNBP4, TNRC18, FBXW7, PRDM2, DYNC1H1, ASPM, ZMYM2, CIITA, TMEM123, SUPT16H, USP8, MT-ND5, SATB1, DNMT1, PRRC2C, UHRF1, ANKLE2, IPO7, CHD1, PUM2, SFPQ, PNN, RNASEH2B, MT-ND4L, NASP, DDX17, CAPRIN1, UPF3B, EIF3A, GON4L, EIF4B, RSRC1, MYCBP2, ITPR1, RAD50, GTF2I, GALNT7, GNAS, MT-CYB, MT-ND4, AKAP12, ZNF326, CDK6, HMGB2, SRRM2, NCOR1, RSF1, CHD9, MPHOSPH9, SPINK2, TAF1, RBM6, ANKRD10, BCLAF1, ANKRD36, DEK, SAFB2, ZMYND8, TOP2B, EBF1, DHX15, EZH2, ZFP36L2, TTC7A, PHIP, KMT2A, ITSN2, SPEN, TMF1, MYSM1, RBM39, SMARCA4, MTREX, HSPD1, ARGLU1, NIN, GRK2, TCF4, PPIG, SSBP2, LRBA, SRSF10, THOC2, PAN3, CHD6, TPR, YBX3, PSIP1, SENP6, SMG7, RUNX1, PKN2, OFD1, XPO1, SAFB, CENPF, BAZ2B, AFF1, ACIN1, MT-ND2, SMARCA2, PAXBP1, LUC7L2, MEF2C, SMC5, EIF5B, DDX42, BAHCC1, CCND2, TLK2, VPS13A, SRSF11, NSD2, ILF3, SRRM1, CNTRL, ATRX, NUCLEOLIN, CEP350, SMC1A, PTEN, BDP1, MDM4, BRD4, BAZ1B, ZBTB44, MSI2, BRWD1, PRPF40A, MT-ND6, HMGB1, NCBP3, NREP, PRKDC, N4BP2, SETD2, DMTF1, AHCTF1, CREBBP
